Gene lists read by software from the paper's tables and supplementary files (Rummagene). Names were converted to human gene symbols, whatever the organism studied; row order is not kept.

Genes (16): SNAI1, ZEB2, SOCS3, VIM, CDKN2D, SERPINE1, FN1, CDH2, SOD2, ZEB1, TWIST1, POU5F1, NANOG, GLB1, IL6, HAS2
Column: v1.xml-Table_1-STEM_CELL-ASSOCIATED_GENES

Paper: PMC8867383
